Gene lists read by software from the paper's tables and supplementary files (Rummagene). Names were converted to human gene symbols, whatever the organism studied; row order is not kept.

Genes (125): AURKC PNLDC1 USP9Y PMFBP1 SPO11 KLHL10 DRC4 RSPH9 ZFX DAZ2 HSF2 PIWIL2 ACTL9 HSFY1 MEI1 RPS4Y2 TEX11 CDY2B CDC14A ZMYND15 RSPH3 C14orf39 RBMY1B FANCA CDY1 SPAG6 MCM9 DNAJB13 MLH3 SYCE1 TEX14 ARMC2 ADAD2 CCDC40 MEIOB SPATA22 NR5A1 KDM5D MSH4 DNAI1 CATIP RBMY1F TAF4B EIF1AY SHOC1 XRCC2 NR0B1 DNAAF5 BPY2B PLK4 CATSPER2 TERB2 CFAP58 CDY2A DNAAF11 USP26 CATSPER1 DCAF12L1 M1AP RAD21L1 RBMY1A1 DNAH1 CFAP43 SYCP2 DAZ4 TDRD9 DPY19L2 DNAH8 TERB1 CFAP44 FKBP6 CFAP69 RBBP7 RBMY1E CFAP91 DNAI2 DAZ1 GCNA SRY UBR2 CDY1B DAZ3 ADGRG2 MSH5 RBMY1D STAG3 SYCP3 RNF212 HSFY2 PDHA2 CCDC39 PLCZ1 SUN5 CFAP251 DNAH7 QRICH2 DNAAF4 DNHD1 DMC1 ADCY10 DMRT1 BPY2 DNAAF2 SEPTIN12 TRIM71 RBMY1J CFTR GALNTL5 E2F1 FSIP2 TSGA10 AR BPY2C SPATA16 DNAH17 DNAAF6 TEX15 TTC29 DDX3Y FANCM MNS1 SPINK2 KASH5 CFAP65 SPEF2
Column: ANDR-13-1078-s002.xlsx-Tabl_SIV-Table_S4_Male_Infertility_gene_panel

Genes (7): USP9Y EIF1AY DDX3Y RBMY1A1 KDM5D RPS4Y2 DAZ1
Column: ANDR-13-1078-s002.xlsx-Table_SV-Unnamed_14

Paper: PMC12183012
